Paper: PMC8619140
Source: Rummagene, which extracts columns of genes from supplementary tables. Genes are given as human symbols even where the study used another organism, and not in the table's order.

Column: ijms-22-12359.nxml--Gene
Caption: 10 DE transcripts (three upregulated and seven downregulated) for candidate lncRNAs were given in **Table 3**  Top 10 (3 upregulated and 7 downregulated) DE candidate lncRNAsKLF10NPLBIDCSAG3MTCP1SMIM22ZMYND8POLR2H
Genes (8): CSAG3, BID, POLR2H, NPL, MTCP1, KLF10, SMIM22, ZMYND8
